Gene lists read by software from the paper's tables and supplementary files (Rummagene). Names were converted to human gene symbols, whatever the organism studied; row order is not kept.

Genes (72): VSTM1, GNG4, LGALS12, TUBB2A, RGS18, KIF1A, DACT3, FERMT3, SMPD3, DOK2, CAMK2N2, HID1, OLFM4, ANGPT1, DHRS2, PTPN7, ATP1B2, DUSP6, H1-1, HSPA2, CSF1R, RHPN2, ELANE, TUFT1, ABLIM2, SBK1, MAP3K9, RGS9, ADAM12, ANKRD35, GPA33, PALM3, CD200, ST18, CEBPE, CBFA2T3, SYPL2, EFR3B, ZNF618, RSPH1, NXPH4, KREMEN1, RGL4, VPS37D, RHPN1, ENHO, RAB7B, CCDC136, CLEC4D, SLAMF8, GPRIN1, VWA5B2, GRAMD1C, TFEC, CD93, MOK, PMEL, CGN, LMTK3, COL1A1, MYC, TUBB3, FGFR3, CD96, BAIAP3, ZEB2, MCAM, CDH15, LMO2, TKTL1, ANGPTL4, PDE2A
Column: IJHOSCR-14-72.nxml--Unnamed_1
Caption: Most up- and down-regulated genes in TSA+5-Aza treated Kasumi 1DHRS2LMTK3TUBB2AANGPTL4VWA5B2HID1PMELEFR3BANKRD35DACT3CDH15TUBB3GNG4RSPH1RGS9NXPH4CGNPALM3COL1A1BAIAP3GRAMD1CGPRIN1HIST1H1AMAP3K9ENHOKREMEN1SMPD3TKTL1PDE2ACAMK2N2MOKATP1B2MCAMVPS37DRHPN1TUFT1SYPL2ABLIM2SBK1CCDC136HSPA2FGFR3RHPN2CD96ELANEKIF1AZNF618SLAMF8DOK2CLEC4DRGS18LGALS12FERMT3CD93DUSP6TFECMYCCD200GPA33RGL4PTPN7ZEB2CSF1RANGPT1OLFM4ST18RAB7BVSTM1CBFA2T3ADAM12LMO2CEBPE

Paper: PMC7167603
